Paper: PMC3603585
Gene lists read by software from the paper's tables and supplementary files (Rummagene). Names were converted to human gene symbols, whatever the organism studied; row order is not kept.

Column: pone.0058565.pdf-1-Transcription
Genes (18): CEBPA, ESR1, FHL2, LEF1, NFATC1, NPAT, NRIP1, PAX8, PGR, RUNX1, RUNX2, RUNX3, SMARCA2, TCF3, TCF7, TEAD1, TP63, VDR
